Gene lists read by software from the paper's tables and supplementary files (Rummagene). Names were converted to human gene symbols, whatever the organism studied; row order is not kept.

Genes (17): C2orf72, CYP27A1, CYP3A5, DSC2, FAM20A, FMO2, IL37, LGALS9C, PROX1, PSME1, PTP4A1, RBM47, SMPDL3A, SNAPC5, TBX3, TMEM176A, TNFSF10
Column: WJGS-15-346.nxml--Unnamed_1
Caption: carriers and patients with liver cirrhosis or liver cancer were screened. The results showed 3**2**  Differential genes between patients with liver cirrhosis and those with liver cancer after 5-hydroxymethylcytosine sequencingENSG00000117707ENSG00000135111ENSG00000134755ENSG00000092010ENSG00000204128ENSG00000112245E0NSG00000178695ENSG00000094963ENSG00000171916ENSG00000106258ENSG00000174446ENSG00000002933ENSG00000172594ENSG00000121858ENSG00000135929ENSG00000108950ENSG00000125571ENSG00000163694

Paper: PMC10080600
